Paper: PMC6508964
Gene lists read by software from the paper's tables and supplementary files (Rummagene). Names were converted to human gene symbols, whatever the organism studied; row order is not kept.

Column: oncotarget-10-3013.nxml--Unnamed_0
Caption: of various chemokines in the livers of SL4-inoculated mice were increased following PRI-724 treatment (**Table 2**)  Changes in the mRNA profiles of chemokines, cytokines, and biomarkers of classically activated and regulatory macrophages in SL4 cell-inoculated micePBSCCL2CCL3CCL4CCL5CCL7CCL8CXCL1CXCL2CXCL3CXCL9CXCL10CXCL12CXCL13TNF-αIL-1βIL-6CD11cIFN-γCD163Mannose receptorIL-10
Genes (16): CCL2, CCL3, CCL4, CCL5, CCL7, CCL8, CD163, CXCL1, CXCL10, CXCL12, CXCL13, CXCL2, CXCL3, CXCL9, IL10, IL6
